Paper: PMC6805247
Gene lists read by software from the paper's tables and supplementary files (Rummagene). Names were converted to human gene symbols, whatever the organism studied; row order is not kept.

Column: cmar-11-8977.nxml--Unnamed_1
Caption: GBM patient groups as described in the Material and Methods section. The overall scores (**Table 4**)  Relative Index Of Different Models Based On The Correlation Between The Elements And The OS Of The 44 GBM PatientsY1CHI3L1EZH2TRIOBPPCNAPIK3R1PRKDCSART3EPCAMFOXP3NLR#BAS&GenderTreatment*Intercept
Genes (81): AIM2, AKAP4, ANKRD30A, ART4, BAGE, BCAN, BIRC5, BSG, CA9, CCND1, CDC45, CEACAM5, CHI3L1, CHI3L2, CSAG2, CSPG4, CTAG1B, CTAG2, DCT, DSE, EPCAM, ERBB2, EZH2, FABP7, FOSL1, GAGE1, HBEGF, HMOX1, HNRNPL, IGF2BP3, IQGAP1, ITGAV, KCNMA1, KIF1C, KIF21B, KIFC3, LCK, LRRC8A, MAGEA1, MAGEA10, MAGEA2, MAGEA3, MAGEA4, MAGEA6, MELK, MET, MGAT5, MLANA, MUC1, NELFA, NLGN4X, NUF2, PCNA, PIK3R1, PMEL, PRAME, PRKDC, PROM1, PRSS1, PTHLH, PTPRZ1, RPL19, RPSA, SART1, SART3, SEC61G, SLC1A3, SOX10, SOX11, SOX2, SOX4, SPA17, SPAG9, SPANXB1, STAT3, SUGT1, TERT, TNC, TRIOBP, UBE2V1, WT1

Column: cmar-11-8977.nxml--Unnamed_0
Genes (12): BSG, CDC45, EZH2, MELK, NELFA, PCNA, PIK3R1, PRKDC, SART3, SPAG9, STAT3, TRIOBP

Column: cmar-11-8977.nxml--Clinical_Characters_Or_Gene_Symbol
Genes (9): CHI3L1, EPCAM, EZH2, FOXP3, PCNA, PIK3R1, PRKDC, SART3, TRIOBP
